Paper: PMC12610328
Gene lists read by software from the paper's tables and supplementary files (Rummagene). Names were converted to human gene symbols, whatever the organism studied; row order is not kept.

Column: cancers-17-03522.nxml-Table_A1-Negative; cancers-17-03522.nxml-Table_10-Outcome
Genes (10): IL13 IL10 BDNF IL6 IL2 IL5 IL1RN IL4 CRP IL7

Column: cancers-17-03522.nxml-Table_A2-Positive
Genes (23): HMCN1 GSTM1 IL6 MYBL2 APOE DRD2 DNMT1 ERCC3 PGR TNF BDNF ERCC5 COMT SELENOP DIAPH3 ALDH2 PARP1 SOD1 CAT SOD2 ESR1 GPX1 ERCC2
